Source: Rummagene, which extracts columns of genes from supplementary tables. Genes are given as human symbols even where the study used another organism, and not in the table's order.

Genes (16): COMMD3-BMI1 CSNK2A3 CTAGE1 FMC1-LUC7L2 FSBP LRRD1 LRTM3 RAB6D RPEL1 RPL34 TAF1L TREML4 TRIM51 UQCRHL ZC3H11B ZNF578
Column: 12931_2022_2156_MOESM1_ESM.docx-2-Cluster_1_vs_Cluster_3
Caption: A total of 46 asthmatic patients and 2**1**  Additional file 1: Table S1. Baseline characteristics of the included asthmatics and non-asthmatics. BMI, body mass index; FeNO, fractional exhaled nitric oxide; FEF25-75, forced expiratory flow between 25–75%; FEV1, forced expiratory volume in 1 s; FVC, forced vital capacity; PY, pack years; SD, standard deviation. Table S2. Difference in transcriptome expression between asthmatic patients and non-asthmatic subjects. If fold changes are upper than 1 (each cluster of asthmatics > non-asthmatics), then log2 fold change becomes positive. Table S3. Top 20 transcriptomes differentially expressed among three clusters in asthmatics. If fold changes are upper than 1 (preceding cluster > following cluster), then log2 fold change becomes positive. Table S4. Pre-specified genes associated with asthma pathogenesis among three clusters in asthmatics. If fold changes are upper than 1 (preceding cluster > following cluster), then log2 fold change becomes positive. Table S5. Linear regression analysis for transcriptome expression among three clusters in asthmatics and non-asthmatics. a Bonferroni correction was conducted. Table S6. Lung and gut microbiome abundance in asthma patients classified by different three clusters. B-H, Benjamini-Hochberg

Genes (5): GLCCI1 GSDMB IL33R IL5RA IL6R
Column: 12931_2022_2156_MOESM1_ESM.docx-3-Gene_symbol

Genes (12): BIVM-ERCC5 COMMD3-BMI1 FMC1-LUC7L2 GOLGA8O GOLGA8R NCR3LG1 PEDS1-UBE2V1 PWP2 TOR1AIP2 TREML4 VSTM4 WDFY4
Column: 12931_2022_Article_2156.nxml--Unnamed_3
Caption: The **2**  Top 20 transcriptomes differentially expressed between each cluster of asthmatics and non-asthmaticsGeneVSTM4RPL36AUSP6CTAGE1ATP5L2RNASEK-C17orf49PAGE1RPL34RPEL1RPL36A-HNRNPH2LPAZNF578WTH3DIUQCRHLATP5EP2AC104534.3KCNE1BCTD-3074O7.11TREML4PWP2

Genes (16): ATP5MGL CTAGE1 LOC102723475 LPA PAGE1 PWP2 RAB6D RPEL1 RPL34 RPL36A RPL36A-HNRNPH2 TREML4 UQCRHL USP6 VSTM4 ZNF578
Column: 12931_2022_Article_2156.nxml--Unnamed_6

Paper: PMC9461267
